Paper: PMC6105694
Gene lists read by software from the paper's tables and supplementary files (Rummagene). Names were converted to human gene symbols, whatever the organism studied; row order is not kept.

Column: table_5.xlsx-known_9-mer_MiHA-gene_name
Caption: Click here for additional data file
Genes (31): ARHGDIB, FUCA2, ERBB2, DPH1, GSTP1, CLYBL, ARHGAP45, P2RX5, RESF1, GEMIN4, HEATR1, NDC80, HIVEP1, UGT2B17, NISCH, MOB3A, SSR1, GLE1, CTSH, BCL2A1, PUM3, MYO1G, AKAP13, TRIP10, TRIM22, NUP133, SON, NCAPD3, P2RX7, SWAP70, CCL4

Column: table_4.xlsx-3_Codominant_peptides_from_MS-Gene_name
Caption: Click here for additional data file
Genes (12): IFITM2, HLA-DQB1, HLA-DQA1, HLA-A, HLA-DRB1, ACLY, C18orf21, HLA-B, HLA-C, HLA-DRB5, HLA-DQB2, CCL22
